Paper: PMC12109775
Gene lists read by software from the paper's tables and supplementary files (Rummagene). Names were converted to human gene symbols, whatever the organism studied; row order is not kept.

Column: brainsci-15-00505.nxml-Table_A2-Study
Genes (13): FAU HTR1E RPS18 RPS19 RPS20 RPS21 RPS23 RPS24 RPS25 RPS26 RPS27 RPS28 RPS29

Column: brainsci-15-00505.nxml-Table_A5-Study
Genes (9): RPS15 RPS16 RPS17 RPS18 RPS19 RPS20 RPS21 RPS23 RPS24
